Gene lists read by software from the paper's tables and supplementary files (Rummagene). Names were converted to human gene symbols, whatever the organism studied; row order is not kept.

Genes (1251): PDE4B, EME2, PPL, ENPP1, SMC1B, GOT1L1, TBCE, LYSMD3, BAG1, POPDC1, NUBPL, SETD7, FREM2, KDM1B, EGFL6, HAPLN1, TNNC2, PPP1R9A, KDM4B, PID1, FAM91A1, CCR9, XKR4, PRKRA, PTGS1, SAMD4A, TMC1, MEF2B, TMEM165, USP11, DNHD1, FBN1, SNAPC1, ACOX2, DERA, KLHL38, ITPK1, RDH14, SNRNP200, CDH15, NEO1, OVCH2, B4GALT6, HTR2A, TSLIG3A, TRIM26, DCDC1, TMEM163, MRPL37, NFASC, DMRTB1, RELL1, SNTG1, ATP9A, OGDHL, KIF2C, SPATA13, DMD, PPP2R2B, TMEM232, MGAT5B, GAREM1, MEIOB, KCNT2, NME3, EEF2K, TTR, ALK, YJEFN3, TEX10, LOXL4, SLC25A13, ZNF792, HMMR, WFIKKN2, AP1B1, HDC, NUP205, MED21, ANXA5, CLDN17, FBXO41, UBIAD1, RBPJL, MAP3K19, AMPH, SELENOV, MEIS1, CELF2, MAGEB17, RAB18, ADCY8, NKD1, LAPTM4B, NDUFA5, RELN, ANXA13, CPOX, UBE2Q1, KCNK2, ERAP2, TNS3, ARHGEF3, LMO7, NUAK2, PRMT3, CD276, ST6GALNAC3, ELP1, PAQR9, PAPPA2, SLC1A4, CD6, CASP7, OR10A4, CTNNAL1, ACSF3, SYT1, C1QTNF1, LNPEP, BCL11B, GRIN3A, SUSD4, TMEM120B, MAST4, SLIT3, PRR32, OAS1, LIX1, MVK, SLC16A9, GATA3, LRP2, LUZP2, DRG1, PDE2A, ATG4A, PLEKHH2, MGLL, FARP2, MACC1, BAHCC1, CLMN, FSD1L, ALAS1, MYO5C, PIK3R1, MFSD1, POLR1D, DOCK2, RFX2, CCDC88C, PCSK5, TCF7L2, SCRN1, FBXO32, LYN, UMAD1, GRIA2, KCNN3, IL9, CCK, LINGO2, TPK1, ICA1, SHQ1, IGSF10, NDUFB1, JADE3, PHB2, CYP2U1, TOMM40, TMEM106C, LEF1, PCOLCE2, RNF213, EYA2, GABRB3, DMRT1, MERTK, RNF166, CEP89, EGR4, PRCC, DSG3, KRT85, ADAM22, LPCAT3, DNAJC11, WWC1, HS3ST6, NPBWR1, TCAF2, ZNF777, SEMA3E, INSL3, AGR2, SH3GL2, SPTB, CC2D2A, SERPINA4, NGRN, ATG5, MATN2, EIF4EBP1, KIAA0753, MFSD11, ITGBL1, GSTA4, USP43, LTF, DRD5, PTPRM, KLRD1, H2AC12, RIBC2, SRD5A3, MYO9B, WIPF3, MGST3, HTATIP2, MOCS1, FAM187A, DPY19L3, OR4A15, SLPI, NDC1, PECAM1, PTGFRN, FAHD1, OR1D2, DIAPH2, RGS10, MRPL17, MGARP, ERAP1, TTLL7, TWF2, CEP162, MAGEB4, LMTK1, TSPAN3, DNAJA4, CRHR1, ATG16L1, ARHGEF28, TADA1, RHPN2, HSPE1, DNAH17, GJB4, LEO1, MYC, VAV3, ABCA6, SERPINA6, MEF2C, ACTR3, IL19, EFTUD2, PAX1, NRAP, GFPT2, ARHGEF18, APBB1IP, EDIL3, DNAH7, GAB2, FAM13C, HBS1L, RYR1, OR2D2, FAM81B, FAM107A, TNFRSF19, TNNI3K, VWA2, CD101, NDRG1, MBNL2, DEPDC5, ACOT7, ENTREP1, COL2A1, TBC1D30, CYB561, TGFBI, GOLIM4, PSMD10, ID2, PDSS1, PMEPA1, ERP44, RECQL, PLCB1, CCNY, CFL1, CRB1, RYK, SLC7A5, RIOX2, KLHL21, PLIN3, MTMR14, KCNU1, RPL7, TDRD10, MRPS34, HES2, TEX36, CPPED1, RBMS2, BTBD9, CDK14, CLEC2B, TLE3, CERKL, SPPL2A, GHRH, ARFIP2, CWC27, ZNF804A, ROR2, EBF2, F13B, ABCC4, MRC2, MCU, ABCA1, SLC15A4, NCAM1, LAIR1, CACNA2D2, ADCY7, SNX20, TMEM150C, RNF14, GALNT18, SUB1, HPN, TFB2M, CNTNAP2, CIMAP1C, MBOAT2, CUX2, NUDT19, NPHP1, RAB40B, MYF6, SMOC1, SAAL1, C1R, BOD1L1, OFD1, CEP97, ABCA4, RASGRP3, ARHGDIB, PLEKHA3, CNTN2, ADGRB2, SCD5, RAD23B, CFAP251, CDK6, ZDHHC3, COL8A1, FGFR4, ITGB3, PGP, OVCH1, TNC, ZNF462, ARHGAP20, PYROXD1, ANGPTL4, XYLT1, POC1B, KCTD10, LIN28B, KALRN, PDLIM5, DNAI4, ZBTB11, ARMH1, DCC, USH2A, A2ML1, SGSM1, SPHKAP, KCNQ5, DENND4A, RIN3, CHST11, ANKRD55, SLC9A9, F5, LDHA, RBPMS, KRTAP15-1, RGS4, TMEM132D, FGFR1OP2, PIK3R6, GATAD2A, CORIN, P4HA3, MBIP, KIF11, ANGPT1, ZNF614, CCDC125, MBLAC2, KHDRBS3, CEP152, METTL15, PIBF1, TUB, RMDN2, AAGAB, OR2D3, FAM3D, SH3PXD2B, PIEZO1, KCNH1, GPRIN1, ADRB3, CGN, POC1A, FER1L6, FIGLA, BANK1, TSPAN13, NLGN1, CACNA2D3, PRKCI, LVRN, SYT16, CDT1, HRC, ABCA3, RXRG, PPP1R17, ZNF350, VSIG1, GK, RBBP6, SF3B1, C1QL1, GFAP, DSG1, LPAR3, NPW, CAMTA1, ERBIN, MYH15, PTPRE, ARHGEF17, THRB, MTMR12, SERPINA10, SGK1, NFX1, VCAN, SCARB1, CLEC12A, GJB5, DSE, POPDC3, SGCD, DHRS7C, RWDD3, TRPV6, GRPR, STMND1, FBLN5, GRIK3, STAB2, OPRK1, MAPT, KLRG2, FAT3, GJB3, GRSF1, BLM, ALG8, ITPRIPL1, BCAS1, ZNF516, TIMP2, SNX29, RP1, UBR7, CYB5R3, PTPRQ, KRT81, PIP5K1B, SLC30A6, TMEM68, TMOD3, ABCD3, KCNH5, FCHSD2, SLC6A1, ZHX2, PHYHIPL, VPS26C, ELP3, PTPRS, KRTAP26-1, CD44, SLC30A10, GABPB1, ZBTB48, C1S, IQCJ-SCHIP1, GCNT2, CCDC93, LIMCH1, DAW1, ADCY10, SRGAP2, KHDRBS2, PEG10, FRMD6, BRICD5, SALL4, PCMTD2, PSTPIP1, STK33, NAV2, PDZD2, HHIP, CAPN8, METTL16, INSR, KIF18B, PGM2L1, KIF6, CPXM2, ECI1, ATG7, SEPTIN9, GOLT1B, HCN4, FAM221A, TAF9, NHLRC2, CHD8, C1QTNF7, RIMBP2, INSM2, ZNF532, BIN2, CORO2B, COL22A1, CADPS, JAG1, ANK1, CMIP, DNA2, FTH1, EMID1, COL28A1, HAUS8, TINAG, CNFN, ERVV-1, RRP7A, SPSB4, ZNF215, PGM2, SERGEF, RBM19, CALHM6, GRIP2, ZC3H7A, HIGD1B, PDHB, FBLN7, CHRNB2, TSC2, TOB1, POU2F1, ITGA2, MYF5, RTN4IP1, ADCY9, PTDSS1, CCRL2, TENM4, TCF7L1, ATF6, CCL20, TM7SF3, PJVK, RERG, DSC3, FAM180A, EPM2A, DEGS2, MGAT5, POLR3E, SIX3, JPH2, IRF2BP2, SFI1, HOMER3, RNPS1, SMYD3, CLOCK, PRKD1, AFAP1L2, SPTBN5, ABCC9, B3GALNT2, RPL21, FRMD5, MAML3, MTSS1, ADGB, DPYD, CLEC2A, RBM27, RSAD2, OPA1, SORL1, KRT8, BICC1, PHACTR1, GZMA, HABP2, SALL2, RPL6, POGK, ARID5B, RBMS3, DDX18, TP53BP2, PARP16, MYO1B, USP6NL, GHRHR, AQP7, OSTC, SCN2A, GALNT2, SCARA5, OSBPL3, PIK3AP1, DCAF8, SLC44A1, ABCA5, FAS, ASNS, KLRC1, ESPN, KIF13A, CNTNAP4, IGFALS, NOD2, ABCG5, NEUROD1, SACK1D, TRIP11, DDX47, SUCLG1, SRI, DESI2, RIC3, SEMA4F, LARS1, DRD1, PDSS2, SLC19A2, NLRP1, LGMN, FDX1, MNT, HEPACAM2, DNAJA1, SEC23IP, CRYBG1, RRP8, LCT, DCDC2, NEGR1, DOCK9, GPC6, PXYLP1, PISD, CLEC1A, SHE, EHBP1, RPL34, PLCE1, SERPINA5, CD247, ABCA9, ACP7, HECW2, COG1, GALNS, SETMAR, ANO3, PDIA3, TLR9, NCOR2, SSUH2, PARPBP, MEX3B, ITLN1, POLR3G, LANCL1, NAV3, DISC1, POU2AF3, NOL9, NR2C2AP, PTPRK, PHF13, DROSHA, SGSM2, P2RY2, PPIP5K1, BICD1, PLEKHS1, CREM, CNMD, CAV3, OR51L1, PCMTD1, RB1CC1, TSLIG1, TAS1R1, SLC6A17, ATP2A3, MIPEP, NUBP2, RUMY1, LHFPL4, MITF, TRAPPC2, HIF1A, PALM2AKAP2, RHOBTB3, OTOP1, DNAAF11, MCIDAS, IL6R, ATP5F1C, POLK, THAP3, SPAST, UBXN4, MAGEB5, RPUSD3, LY86, LTBP2, SIK3, NOBOX, TMEM132B, PENK, RNF113A, MYO5A, LMCD1, CSPG4, GRM8, CLEC12B, SMPD1, CDHR2, RPGRIP1, SPRED2, MEOX1, MSRB1, ATP13A4, KIRREL3, OR2S2, OCM, GRM1, DNAJC3, MBNL1, QRSL1, ST6GALNAC5, PRICKLE2, TDRD5, APBA1, DCAKD, USP9X, TEAD3, ST18, TGFBR3, SETDB2, HHAT, RNF44, NLRC4, GJA4, GRM3, LINGO1, FAM216B, KCNG3, KREMEN1, ABITRAM, ALOX5AP, HRH2, TENM1, OXSM, NTRK3, PKNOX2, SLC24A4, CTNNA3, GUCY1A2, HMGCLL1, ADGRV1, STAMBPL1, TIMM50, RBBP5, SGMS2, CIDEC, ERBB4, ATOSB, ABT1, STYXL2, LGALS3BP, RFXANK, SNX21, DAPK1, TRPV1, EPHA1, FYB2, SNX19, PPP4R4, ILK, FN3K, OR2AG1, CPQ, MPPED2, TMEM182, MYOD1, NAIP, MIS18A, GK2, RALGAPA1, PKD1, CWC15, NDNF, OXTR, RASSF9, ILDR2, RGR, SLC2A12, E4F1, CAPN2, BTBD3, PATZ1, LRRC31, EIF2S3, COPE, CHRM3, MYO1H, KCNQ3, NT5DC1, PRKAA2, SI, OLFML1, LYSMD2, DACH1, RBM20, GNPTAB, PITPNM3, TAFA4, FHOD3, TTLL1, RAB33B, RSL1D1, THSD4, PIK3R5, NTNG1, PAH, CAB39L, EFCAB7, RBFOX1, IGDCC3, DHX37, MARCHF10, WDR75, PLPP3, KLRF2, F13A1, SLC5A12, DSG2, RPL3, TCAF1, STX11, RAPGEF2, STK10, TIMM10B, TACC1, ZRANB3, MARCHF1, NETO2, CILP, SEC62, UTRN, ATP6V1G1, TEX2, IQCH, TECRL, RPN2, FAAP24, FYCO1, ASPH, LTBP1, KCNK1, GXYLT2, ATXN7L1, RAD17, PLEKHA2, CMPK2, TOX3, GPATCH2, PLS3, NCAM2, COL4A6, KNSTRN, LILRB3, EIF4ENIF1, KIAA0930, GBP1, TCEANC, PRKACB, ATXN10, GRID2, RAB21, IGDCC4, TBCK, EPRS1, GYPC, WDR89, PAK4, LCORL, WDFY4, ZNF248, FAXC, MOS, PCTP, SCG3, TMEM81, STK31, SIM1, CFAP299, MAMDC2, LARGE1, CALHM4, NHLRC1, TARBP1, ITIH2, CELA1, MYO7A, PPARA, NSD1, RAD51B, TMEM268, ATP13A5, DCHS1, SLCO2B1, OTOG, NALCN, ITPRID2, ATP8B4, PIGK, PLS1, HMGCR, FKBP7, NFATC2, MMAB, CCDC185, DHX29, TANC2, KCNJ6, TPH1, ID4, AMPD3, WWOX, TTN, NELL2, MRS2, CDCP1, ABTB3, CRYBG3, FAABTP, ABCA8, CLEC9A, TMA16, MOCS2, HHIPL2, ZSWIM8, UBE4B, PRKG1, SNAI3, NTHL1, ALDH9A1, CLDN8, CCSER1, TIMD4, COMTD1, DTNB, TRAK1, CLASP1, DAB2IP, CNTNAP5, SH2D1B, SLC4A8, SORD, GDA, BMS1, SELP, NEFH, MATN4, MED12L, COL1A2, CNTNAP3, PGM1, SLC4A5, IRAK3, FMO1, RNLS, PHF11, HNRNPA1, PLEKHG5, HAGH, TMEM171, CATSPER2, KAZN, SORCS1, TNKS, TRIML1, CDC20B, NEUROD6, CDH13, MBOAT1, TMEFF1, ARHGEF5, UBE2C, PDZRN3, UBTD2, CAST, INVS, PUS7, STIM2, SLC24A1, NPAS3, SLC22A31, FSCB, XRCC4, ADGRG6, KCNC2, ZC3H12C, ACE, COL11A1, CTU2, ARAP2, OR10A5, BAZ1A, CANT1, PTPRO, CYP11A1, PSD3, TTF2, SPINK4, CDK7, DYNC2LI1, GNA14, DLL3, ENGASE, PLCL1, TICAM1, ANXA6, FLNB, ACSBG1, CDH11, TPP1, MYH11, RCBTB1, TNIK, ANKRD27, NTPCR, SLC7A3, DST, NWD2, PPM1L, H2BC12, TRIML2, GRAMD1A, TMEM100, ZNF804B, PEAK1, CATSPERE, NEDD9, INPP5D, TGM3, AP3B1, MSR1, F2RL1, GXYLT1, PLOD2, FSTL4, ADRB1, RGS9BP, PPP1R16B, JAK3, FOXP1, DDX49, ATP2B4, COL26A1, TNFRSF13B, CFH, MEGF6, TSKU, BZW2, ITPR2, TPMT, SHTN1, UPK3A, GAS7, GCC2, BTBD8, DHX35, PLCB4, PLAG1, SYNE2, LAMA2, R3HCC1L, SLC35D2, MEIS2, FSHR, BABAM2, ABCA10, USP45, TRPC1, NHERF2, MAPK9, PBX4, MAK, CRHBP, PNPLA4, HSPB8, NHSL1, SYNE1, H2AC11, BAIAP2, ARRB1, TAF3, MVB12B, LRIT2, ASPM, PTPRD, CTCFL, IRX2, ETV6, EFCAB13, CYYR1, CFHR5, TFCP2L1, DSCAM, CLEC2L, CUL2, TGS1, ZNF746, PLXNA2, INSYN1, MOCOS, QTGAL, CDH2, ZNF184, MTUS2, TBCD, PXK, SYK, TRAPPC3L, KCNC4, TRIM3, PTAR1, MYPN, CPSF2, ADTRP, NDST2, LALBA, GLI3, SIPA1L2, DDR2, CACNA2D1, PCK1, GALNT6, CYTH1, ERP27, MACROD2, FRAS1, RDX, PTPN14, CDKAL1, DNAAF19, EML1, RHOJ, PPM1B, GDPD4, NDFIP2, TMEM233, TTLL8, LSM14A, SPSB3, BDKRB1, ELOVL5, A2M, PARD3, FGD5, NUP37, TUFT1, LMX1A, TMEM178B, RBBP8, P2RY6, ARSJ, FRMD4B, PDGFC, SPTLC3, TMEM132C, NOS1AP, NR4A2, SLC2A9, OR9A4, SGTB, DGKI, TRAF3IP3, LRRC52, MCUB, AGBL3, MAPK8IP3, KLF5, ZPLD1, STRC, RPS4X, KLF12, KCTD6, CILP2, USP35, RPL3L, DNTTIP1, CDHR1, RGS3, TLR5
Column: 12864_2025_11541_MOESM1_ESM.xlsx-Supplementary_Table_S17-Unnamed_4

Genes (94): COL3A1, AGBL4, EXOC4, GALNT13, MITF, IRAG1, KCNMB2, IL1RAPL2, ATP10B, RBM20, SNCA, TRAP1, EYA2, VWA3A, ATG4A, PDE4B, TJP1, PPP2R5D, SHANK2, CAMK1D, DIAPH3, PTPRK, PSME2, NCOR2, CNTNAP2, DOCK4, RELN, CDH13, TMEM163, GNPDA1, SPAG9, FRYL, NTRK2, MPP7, MYCBP2, CSTPP1, CAMK4, RNLS, LRRC7, KRTAP15-1, BDNF, ADGRF5, PDE8B, RABGAP1L, EPB41L5, MUSK, CNTNAP5, COL24A1, LIMK1, IPO4, C11orf65, BOD1L1, LRP1B, DOCK7, DSG1, MARCO, CNTN4, HDAC9, MAGI2, IL1RAP, CRYBG1, XKR4, SLC44A5, UTRN, MLH1, COL26A1, NAALADL2, LAMA2, GRM1, RNF31, AHI1, PENK, NPAS3, ALS2, SLC8A1, RASGRP3, KALRN, MARK1, MGAT5, BCAR3, CATSPER3, KCNT2, TOX3, NUP205, TENM1, EMC9, AFF3, MAPKBP1, ST6GALNAC3, COL4A6, SPMIP2, RYR2, CHN2, SLC24A2
Column: 12864_2025_11541_MOESM1_ESM.xlsx-Supplementary_Table_S18-Unnamed_4

Genes (90): MAST4, NPAS3, PDLIM5, CATSPERE, DOCK2, PTPRM, MEF2C, DCC, PLCB4, ARHGEF28, RIN3, CCSER1, CLEC2B, KCNJ6, AAGAB, DPYD, KAZN, KCNC2, DIAPH2, TENM4, ITPK1, ANO3, SEMA3E, TMEM132C, NT5DC1, HHIPL2, FBN1, TCF7L2, SLCO2B1, SEC62, CNTNAP5, SUCLG1, GRM1, SLC24A4, ADGRV1, DCDC1, MMAB, FSD1L, POC1B, RGS3, TBCK, KCNH1, KCNU1, ITGA2, SLC9A9, UTRN, ARRB1, RAB18, PTPN14, TFCP2L1, PCSK5, AFAP1L2, ERBB4, TACC1, JPH2, NAIP, CNTNAP2, HHAT, DACH1, TFB2M, XKR4, COL22A1, SLC2A12, MITF, KDM4B, RIMBP2, FGFR1OP2, USH2A, CDKAL1, KCNQ3, CDH13, DMD, PDE4B, SERGEF, SPRED2, GPC6, CORIN, CELF2, NALCN, ITPR2, GUCY1A2, FHOD3, PLCE1, SCRN1, CEP152, GRIA2, MED12L, LCORL, SMYD3, ZRANB3
Column: 12864_2025_11541_MOESM1_ESM.xlsx-Supplementary_Table_S20-Unnamed_4

Genes (12): UTRN, CPNE4, NPAS3, CDH13, CTNNA3, CNTNAP5, XKR4, MITF, KLHL1, GRM1, CNTNAP2, PDE4B
Column: 12864_2025_11541_MOESM1_ESM.xlsx-Supplementary_Table_S22-Unnamed_2

Genes (1349): HCCS, FEZF1, CCR1, KTN1, GRN, MED25, CXXC1, EYA4, DRC9, CRY2, NRG3, P2RY4, LUZP2, MREG, CXCR3, NAPSA, GLI3, GRM1, UST, LEKR1, TEAD1, DGKZ, EGR4, CDT1, ATP9A, SLC30A5, RAB31, PPP1R13L, ABCB7, ATP5MG, NLRC3, TBX15, PEX5L, RHOJ, COQ4, SYTL5, HBEGF, VEGFC, POLR1E, SHB, PJA1, FGGY, DCTN1, TASP1, GMFG, OVGP1, GRIA1, CD2BP2, KLHL1, NEFM, NMBR, XPO4, HBS1L, ADAD1, PSMD7, CNN2, HEPH, RAB14, MLLT3, IRS4, RALYL, POLR1F, MAST2, CORO7, SFXN1, FBXO5, HAO1, COX6C, TPT1, ATP6AP2, HCFC1, ALCAM, CCNL1, GNA14, HDAC8, GULP1, GALC, MUC5B, HSPA9, GCNA, STK3, RND3, LYZL1, IP6K2, TENT4A, FOXR2, PCCA, MMRN1, IFNL4, ERCC3, NSDHL, TYW1, PIGA, UPP1, SCYL3, FOXA2, PCSK6, HMMR, NOSIP, PPP1R12B, SNW1, SOX5, PELI2, LRFN5, TESK1, MTMR1, HUWE1, NLGN1, PEX16, QTMAN, MCUR1, CDK2, SELENOT, OGA, SF3B4, RIMS1, HTRA1, PWP1, MALL, ISM2, SGK1, AP3B1, ENC1, EHD1, ECT2, ORC2, VAPB, GSPT2, ZBBX, LYRM4, MMP16, STPG2, RTP4, TPM4, ACSL4, ACD, QKI, VPS26C, FLI1, RGN, ZNF19, TEX10, CYLC1, ZNF41, TBX19, CHIA, KCND1, ARX, FBXW12, HPRT1, PGS1, GALK2, ITPKB, DDX6, EBF2, FUT8, FER, HNRNPK, TPO, GATA1, EYA2, ARL4A, PRTG, BEST1, SMIM7, RAP1A, SALL4, UBAP1, NPM1, HYDIN, ISYNA1, TEX28, SLC24A4, LRCH3, CUBN, ODAD4, RIF1, CEP78, FARP1, OR2B3, ELMO2, NFIA, MCF2, BLK, WTIP, CYYR1, AGTR2, CHID1, DGKK, PIGG, DAAM1, TPRA1, SEC13, BANP, PHF12, EIF1, ARAP3, DPF1, LENG8, NUCKS1, MTF2, TCF12, TRA2A, GDNF, ATR, ZBTB5, SOX1, TEX15, XYLT1, RASGRP3, ITIH5, RUSC2, VNN2, HDC, PFDN4, YPEL1, CDO1, CCT6A, DMD, RAN, POLR1G, ZFX, GORAB, SLC44A1, MFF, PPIA, TRUB2, BCL6, GPC4, DSEL, MOB2, PROM1, TCP11, FOXO4, TLE1, SYNM, MGMT, ADGB, TTC7B, PHEX, ZNF81, ZDBF2, MAP2, SCLT1, VDR, MICU2, PRR12, WDR44, NECTIN3, DRP2, WDFY2, ANKS6, UBR5, HPS3, SLC10A2, THOC2, ESX1, PAX5, TSKS, CHD6, UBE2M, BTBD9, TYRP1, PSD3, OLIG3, AP3S1, KIN, LENG9, ADD1, SLC44A5, ACSS3, MYO1E, IKZF2, TREH, VPS11, HYAL3, AXIN1, DPH3, CLVS1, GHR, PROX1, SSX4, TRABD2B, AJAP1, MED14, BICD1, PEX2, ERVW-1, GGH, ARAF, IL5RA, PLPPR1, CCDC8, TBCA, WWTR1, TERT, EXT1, AGTR1, FOXG1, RBBP4, PLS1, KDM1B, NUDT4, MELK, TRIQK, SUPT16H, GPM6B, RRAGB, UBE2N, SYVN1, TXNL1, MED26, DPM1, FBXO40, ZIC3, WNK2, TEN1, ZPR1, PTPA, ZIC4, ZFAT, WDR4, ARMC3, PINX1, TADA1, REPS1, GNAI3, MBNL3, ACSF3, OR4K5, SPIDR, MCM2, POLR2I, RAP2B, ZNF23, AHI1, APOO, DET1, EDNRB, DENND2B, TSNAX, PDE4D, QDPR, HINFP, LY9, ABCA3, DOCK5, FXYD5, MBNL2, PELI3, MEIS3, CSMD3, BORA, ERAL1, LYN, ROCK2, TAF5L, CD37, TGM3, MYH15, LGI4, TCF25, NAA10, EBF3, VTA1, PTF1A, CD1D, HABP4, SNTG1, PID1, FSCB, VEGFD, RSPO4, CUL1, EFHC2, BPTF, P2RY1, UPK3A, VEPH1, PLAC1, LMBRD1, WNT9B, EFNB1, SOX14, PCBP3, EPHA4, CSN2, FBXO10, PCSK2, SYN1, ASB12, PAG1, EEA1, PEX3, SASH1, NPRL2, GRTP1, APEX2, ZMYM3, SNAI1, MTCL1, BCAS1, SLC30A10, FANCC, NXF2, STUM, RTP1, TKTL1, BIRC2, BAG4, NSF, FOXF2, DEGS2, CCNB3, PTPRG, MTMR8, NDST4, CDK10, MED27, AWAT2, JAG1, TRIM28, CD36, CDC16, GLRX3, TWSG1, VLDLR, ENPP3, NDST3, RRP15, HLX, CSDC2, NMUR2, ZC4H2, GLIS2, MAGT1, TENT2, MEGF8, ATRN, RCOR1, PABPC5, VTI1B, H2AX, PASD1, OTP, TLCD1, MECP2, CADM2, AIFM1, NCK1, APMAP, NKPD1, LIN9, BTK, PDK3, NEMP2, CMKLR2, NELL1, OTOL1, COX5B, RIPK2, MFSD1, GAS6, FGF12, IFNE, SOCS6, PLCL2, SDF2, FOXN3, CDS1, FAF1, FOXP3, CBFA2T3, KIF1B, FAXC, BMP2, TUSC2, BARD1, DHRS7, JADE2, HIF1A, SIAE, ERBB4, SLC33A1, ABCB5, TXLNB, PREX1, NEFL, EZH2, TSR2, APLNR, FBXL4, PHF14, TIFAB, ACADM, NXF3, SMC2, ARL15, ITIH2, BBS7, ATG2A, FEM1B, TLE2, MACC1, KIAA1217, TDRD9, CENPA, IRF7, IFT46, RGS13, HMGB2, DHDH, NONO, OR8S1, TRPM4, PPP4R1, PRDX4, ADCK1, OR4X2, RNF14, DACT3, FOXC1, FLCN, MED12, NHSL2, TAB2, POLR3H, AIG1, CADM4, GHSR, G6PD, ERCC1, OGT, PENK, WDR87, PIM2, FMN2, TMCC3, GFAP, ADNP, ZFPL1, TXK, IRS1, FGF21, MED29, LTV1, RELL2, CHD1, SNAI3, CNTN5, CDK6, KCNT2, CDK15, PTTG1, SASH3, DPP10, CD93, PRDM9, NAV2, RIN2, BTC, RTL9, BUD13, DDX18, CREG2, FLRT3, GRHPR, KLHL3, TFB2M, SMS, BMX, DAZL, TRPC5, MAG, NEK7, OR2H2, PEPD, APOA1, LSAMP, SDC4, ACOT9, PARVG, DPP3, SS18, NOL12, DNLZ, XTBD1, PTPRC, RDH13, CELF2, KLHL6, DYM, CAVIN2, AIMP1, FYRD1, NUDT3, HYOU1, NOVA2, EFNA5, SENP2, GNAI1, PGK1, CNTRL, AP1B1, TRAF4, FANCF, PLD1, CD3E, SPECC1, ABCA6, OR8B3, MN1, BANF2, MFNG, CD1E, CETN2, FGD1, OR2L2, EXOC4, PPP2R1A, NCAM2, HDAC6, MEGF6, PLPPR4, PRPS1, SLC66A3, EMP3, WDR82, SPON1, FBXO4, PTPRM, KIF6, KCNK1, HYAL2, TLE3, FXYD1, ZIM2, AP2A1, KCNJ8, HHAT, ESR1, GRM5, GPC6, SIRPA, ADCY5, RBM10, MARK3, CWC25, HSD17B10, CLCN3, PALMD, SMOX, PHF8, SET, GALNS, MPRIP, HAUS8, BTBD3, PAM16, RD3L, MZF1, NXPE2, MYLK4, ELL, GMDS, LATS2, SATB1, FGF16, HELQ, PANX3, PTK6, CPSF2, MFGE8, DSC2, MIXL1, USH2A, GNL3L, AQP1, TBPL1, GPC5, BRAP, EXOC6, KLHL4, FSIP2, GRIA3, KDM5C, LRIG3, CAVIN4, LRCH2, BNIP2, FMO5, CTCF, KCTD8, SLC51B, TTYH2, CDC5L, ARNT2, GDPD2, NUP35, FLOT2, KCNN4, SPACA5, RRAS, GRIK2, RASIP1, OR6C2, SSBP4, POF1B, MTPAP, SLC24A3, SMG9, OR8A1, FHIT, NANP, BCL3, GNAL, CNTN4, PDCD5, PARP1, PDE7B, PSMF1, SKOR1, KMT2A, SULF2, SYTL4, AWAT1, MYH8, BARX2, SCG2, NTF4, PBK, L1CAM, SENP7, WNT3, AMER1, ENPP1, SCML1, RGS5, WWC3, ESRRG, API5, VAPA, RAB1A, RNF20, ISM1, SP4, NEDD8, TSN, IGF2, GPC3, ADGRL1, LSM8, FUT1, CEBPB, BSN, GNAQ, PTOV1, BAX, WDR27, SPIN1, PIAS1, WDR77, SIM1, NLRP1, SYT16, CENPI, ZMAT4, BRAF, TAGAP, REEP3, XKR6, ATF5, MTBP, AP2A2, OVOL2, MAMSTR, LAS1L, HLTF, RFK, TM2D3, DACT1, LARGE1, NHS, SLC24A2, PPM1A, SYS1, PIM1, ABI3, EMD, KYNU, USF2, SIT1, APOA4, DSC3, WAS, VPS51, AVPI1, LEPR, RUNX2, MTM1, PLCB1, CCDC59, DACH2, PAX1, CSPP1, NOMO1, NTRK2, IL2, HAMP, GGN, MAFA, RAB28, NOX1, COQ8A, XKRX, NUF2, VPS54, CDCA5, PARD6B, SRSF2, ST6GAL1, TTLL9, IRX4, EGFL6, RBP1, FSD1L, PIAS2, TCF21, IGFBP2, CNST, FAM3A, DDX3X, IRAK1, DPH6, WDR62, PCDH7, PLTP, PSMD6, GRIK1, VAMP7, KCNA7, PCSK5, CHTOP, SHOX2, CD59, SVIL, POC5, KCNB2, HPSE, TYW2, SPIN3, NAF1, TNNT3, MAPK8IP1, A1BG, TULP2, PRG4, PPM1B, KCNH8, NFKBIZ, SOX8, FOXD3, CCDC7, TSHZ3, CRIM1, EPC1, TGFB2, IFT74, SCN5A, INTU, FOXN4, ENO4, KIT, GOSR2, BEND7, CARD9, CALCR, NLRP2, CPT1C, FAF2, NVL, SALL3, ALG13, CHRD, ELMO1, PDE7A, RELN, PIGN, CKLF, SYN3, ZFPM1, GSE1, IKBKG, SYT8, PPDPF, SYT2, CHST8, LRRC7, RNASEL, CD72, VGLL3, MASP1, GOLM2, UVRAG, BFSP1, OR4B1, CTU2, NAA20, PPIL2, KCND2, NUP62, LSR, KCNQ5, MYOM2, RAE1, CCPG1, HGD, APOB, ASB9, UQCRB, TRPC6, AVPR2, FLNA, FURIN, APEH, RAP1GDS1, SUPT5H, FUT2, ECI2, PDE4B, RGS2, TERB1, FZD7, ADGRL4, TSG101, SNX5, XRCC2, GPRASP1, NRP1, KCNQ2, DACH1, GLRA2, AMN1, STRN4, ROBO2, NEK4, HDAC7, GRB10, ADH5, WNK3, GPRIN3, ESCO2, MDGA2, JAM3, TIAM2, DKKL1, AKT3, ATG4C, NHEJ1, FN1, RMI1, IRF3, CDK13, CCN2, HDX, TTYH1, CSMD1, TCF7, PAK1, OR2M2, IGLL5, SPIN4, LDAH, IDS, FBXO3, DMBT1, TSLP, TNIK, RGS7BP, PRCC, TPPP, CILP, LRP1B, EXOC2, ANK2, CD47, ST8SIA6, PLCH1, SIAH2, OXGR1, LMF1, ATG12, SLC30A9, GATA3, LYPD8, CEP97, MEIS2, NCOA5, STK26, GAB2, STK33, FADS2, EPHA6, KNSTRN, RNPS1, PCIF1, H2AB1, MROH9, PERP, CD1A, PNKP, RRBP1, TMTC1, HINT2, NWD1, NEK10, GNE, PDGFC, CSN3, RTCA, ACADL, DECR2, CCNB1, SAT1, NPVF, CLCN5, NYAP2, PAF1, SAMD5, DLG3, BBS1, NEK8, OTX2, DCX, ABCD1, TWF1, IER5L, NEIL3, EIF2A, RHOF, PKP1, MPZL3, OR2T2, SUPT6H, ACSL6, CYTH3, ENPP7, HMGB3, AFF2, TECTA, ARMC8, AREG, SNX12, TRAP1, RGS7, REG3G, TTC36, DDX43, GDAP1, OCRL, AADAT, DDHD1, UBL3, SIK3, NR5A2, ZFHX3, ITM2A, SATL1, AKAP4, FMR1, XKR7, LIPH, PREX2, IL16, CALN1, LALBA, STAG2, FDPS, KCNB1, NUCB1, SMYD2, CELF1, SPIN2A, GRPR, MLIP, ERCC2, HRH2, CENPC, CTSV, LCP2, P3H2, TAF7L, NRSN1, APOC3, ITPR1, SSU72, CSTF2, HDAC3, CYLC2, FOXB1, PIGV, NAA30, COBL, WDFY3, PRDX6, ABCB4, RFTN1, FRAT1, KCNE4, NRK, RFX8, IDH3G, ZMAT1, ARL5B, GYS1, VMA21, DNM1L, CPNE4, PDYN, VSIG4, AUTS2, ZPLD1, STK35, KLF8, NRIP1, SIL1, ATG3, OTUD1, OPRM1, EEFSEC, LAGE3, JAK1, LCORL, MDFIC, ACE2, OR4S1, ELF4, RREB1, GPSM1, BSCL2, GSAP, PIR, UBL4A, JADE3, BCOR, PFDN1, PIN4, RXRG, PLET1, TTBK2, ECT2L, NPTN, FMN1, ATG7, MTHFS, OCA2, IPO8, GUCY2F, PIGB, RELB, RSPH9, WIPF3, SGCD, BEND2, RP2, EDA, SKP2, TBX20, P2RY10, PRMT1, NPHP1, LDHB, URM1, PLD6, TEX11, BMPER, ROR1, PCDH9, AGAP1, PDE9A, SYNE1, TEAD4, TCF4, LDHA, RPAP3, GALR1, DEK, SGO1, IL17C, LRRC9, CDHR5, RGS4, TIGD1, FGF10, FANCA, PDRG1, ATP7A, CCER1, FNDC1, BACE1, IL15, ELL2, IRX2, HBP1, MED30, PPID, BIRC7, PRLR, TFRC, FGF13, NXNL2, TOB2, IL2RG, DIPK2B, WDR13, RGMB, P2RY2, NFIX, CHIC1, STK31, CEP68, GPR61, WDR48, PLAUR, VPREB1, TAB3, AHCTF1, AASS, ORC5, ZFP30, DKK2, ENKD1, GFOD2, NSD2, ASXL3, KCNN2, PCSK7, RECK, GPAT3, DNAAF4, PACRG, TEAD2, RPGR, SMYD3, LPP, TAF3, KIF23, GLIS3, PPM1L, DESI2, VSIG1, BCAS4, NAA50, GATA6, PRR32, CD63, KIF4A, WEE2, HYAL1, QRFPR, DOK5, FTMT, ASH1L, NTMT2, SMAP1, JADE1, FCAR, RAB32, VGLL4, FSTL5, OTC, BCAM, TXNRD3, CBLC, EFNB2, UBE2B, NEGR1, KLF4, NAB1, SPG7, TBCEL, RAI2, KCNG1, NHSL1, CXCL8, CXXC5, PTPRT, TNMD, CDC42BPA, ZNF146, OLA1, TBCB, TDRD1, TOP2A, CDC26, RIPPLY3, ASCC3, PHRF1, CLIP1, PHF6, GIGYF2, POMP, APOA5, CNFN, ANKH, LRFN1, TIGD7, CTH, RAB9B, KCNH5, UBR1, MSRB2, AVEN, ZXDB, RXRA, IGBP1, ASB13, IRS2, AMD1, TOMM40, RPE, HSFY1, NRIP3, ACOXL, POLR3K, MAP7, PDIA4, SCN4B, PSMD8, RNF24, TPCN2, ARFGEF1, RBM17, FOXQ1, SCN2A, PEG10, ADAM2, AOAH, GRAP2, RAB34, PRDX2, GPT, MGME1, NPHP3, MYLK, ADAM9, PI15, KCNK9, CCNB2
Column: 12864_2025_11541_MOESM1_ESM.xlsx-Supplementary_Table_S23-Unnamed_4

Paper: PMC11987376 (part 6 of 8)
